Source: Rummagene, which extracts columns of genes from supplementary tables. Genes are given as human symbols even where the study used another organism, and not in the table's order.

Genes (353): ACADSB, ACVR1B, RELA, ATF2, PML, SLC1A4, SP1, GPT2, STAT3, CBS, NEDD4L, ULK1, PTGS2, CDH1, SLC16A1, SAT1, LRRFIP1, HAVCR1, NOX1, HIC1, MT1G, SLC40A1, CDKN2A, OSBPL9, BRD7, NNMT, HDDC3, ALDH3A2, WIPI2, AQP3, VDAC2, ALOX15, NQO1, SLC3A2, HSPA5, MAP1LC3A, SLC38A1, TFAP2A, CYBB, BRD4, HSF1, ARF6, PRDX6, EIF2AK4, SLC2A12, AGPS, TSC22D3, ENPP2, NOX5, BRD3, AQP5, IREB2, EPAS1, AKR1C3, SLC2A14, ATF4, MUC1, IFNG, SMAD7, PLIN4, VDR, SIAH2, STING1, FANCD2, HSPB1, STK11, TFRC, MAPK3, NCOA4, RPTOR, SNCA, PCK2, GLS2, ELOVL5, ALOX15B, BRDT, BID, DUOX2, FADS1, LURAP1L, CHMP5, FTL, PPARA, HAMP, HBA1, FH, AURKA, PGD, PEX12, NOX4, CHMP6, SLC2A3, PRKCA, CDO1, MTCH1, TF, PPP1R13L, BAP1, SQSTM1, GRIA3, CD82, TSC1, NEDD4, KEAP1, BRD2, XBP1, YWHAE, MDM2, ATP5MC3, SOCS1, HILPDA, TUBE1, LIG3, TGFB1, IL33, RGS4, CISD2, TP53, CYB5R1, ALOXE3, NFE2L2, ATG4D, DECR1, DAZAP1, P4HB, TP63, ISCU, PEBP1, STEAP3, ANGPTL7, PLIN2, ATG5, MFN2, DRD5, MT3, PANX2, SRXN1, NCF2, BACH1, VEGFA, SELENOI, UBC, NRAS, ALB, ELAVL1, PARK7, TGFBR1, MAPK8, FXN, AHCY, ACSL4, BECN1, NT5DC2, MTOR, ACSF2, TFAM, SLC25A28, NR5A2, NCOA3, EIF2S1, CDKN1A, BCAT2, POM121L12, HIF1A, FTMT, SETD1B, DRD4, ZFP36, AMN, CARS1, ALOX12, ZNF419, TFR2, NFS1, NGB, ASNS, GCLC, IDH1, GCH1, AQP8, CYP4F8, TNFAIP3, CAPG, SELENOS, FLT3, ZFP69B, ALOX12B, POR, CGAS, PHKG2, DUSP1, ANO6, LAMP2, AR, ZEB1, TXNIP, WWTR1, KDM3B, RIPK1, TLR4, PANX1, MYB, MAPK14, CA9, EGLN2, GABARAPL2, DLD, GPAT4, ATG13, PRKAA2, HMOX1, BMAL1, ATG3, PIR, ACOT1, PEX2, YY1AP1, EMC2, CHP1, G6PD, DCAF7, GPX2, TTPA, IL1B, CD44, FZD7, DNAJB6, ATM, TFAP2C, CHAC1, WIPI1, ACSL3, MAFG, SLC7A11, AEBP2, HNF4A, SLC2A8, CS, PRDX1, JUN, FBXW7, GABPB1, NR1D1, CDCA3, CISD1, TRIB3, FADS2, TBK1, CP, SLC39A14, SLC7A5, PHF21A, SIRT1, HELLS, PIK3CA, GOT1, MDM4, SLC1A5, IL6, RB1, TXNRD1, RPL8, LPIN1, FTH1, SLC11A2, NOS2, SREBF2, TMBIM4, MAPK9, MMD, PEX3, NOX3, HSD17B11, SRC, CXCL2, GDF15, ULK2, MLLT1, RRM2, TIMM9, ATF3, KRAS, FNDC5, ATG16L1, SUV39H1, HMGB1, ATG7, PTEN, VLDLR, OTUB1, CTSB, OXSR1, PLA2G6, HRAS, BNIP3, KLHL24, SLC2A1, GLRX5, SIRT3, MMP13, INTS2, CEBPG, SNX4, SCP2, NF2, AGPAT3, GSK3B, AIFM2, SCD, MTF1, ABCC1, SLC2A6, BRPF1, MAP3K11, STMN1, ABHD12, AKR1C1, HERPUD1, MIOX, LYRM1, FAR1, LPCAT3, ATP6V1G2, SREBF1, ALOX5, PEX6, PSAT1, PRKAA1, PEX10, ARRDC3, DDIT4, NR4A1, IDH2, DPP4, MAP3K5, LCE2C, HCAR1, LONP1, AKR1C2, MAPK1, EGFR, GPX4, CAV1, MTDH, PROM2, JDP2, USP7, GABARAPL1, NR1D2, ACO1, SESN2, DUOX1, DDIT3
Column: DataSheet1.CSV--Ferroptosis
Caption: Click here for additional data file

Genes (1011): KCNK2, TGM5, MAGEB3, HRH3, NKX2-6, AGTR2, PSAPL1, CYP4F8, ANO3, CCKAR, ZNF280A, DCAF12L1, SPMIP9, TEX13A, DLX1, PKD1L2, KIF1A, POU3F3, TNS4, SLC12A3, TCERG1L, FABP7, SPANXD, TPPP3, CASR, KIAA0408, FAM25C, C6orf15, UGT1A6, VIT, GJB3, GPR171, PEX5L, PABPC1L2A, ADAM30, G6PD, RAET1L, SPINK4, OR4N2, KRT16, NT5C1A, OTOP2, SLC2A1, EN1, TRIM31, GRP, NKX6-2, SKOR2, KRT31, GAD2, CLCA1, SERPINB7, GNRH2, LEFTY1, TH, WT1, LHX1, CKM, MAPK4, SLCO1B3, UGT2B11, PCK1, VSIG10L, CYP17A1, HOXA13, AHSG, KLK13, TLX3, CA6, FGF3, CLEC4F, IGF2, EIF4E1B, KRT20, VSX2, GDF10, APCDD1L, AADACL3, UCN2, VCX, AFP, CHST4, MYBPHL, CRYM, HPD, AKR1B10, UGT3A1, TAAR1, RBP3, SLC27A6, SERPINB2, KPRP, SFTPA1, SMOC1, COL4A6, ALPP, ZCCHC12, NEUROD6, PLA2G2A, FGF19, SERPINA4, HOXD13, SPINK8, CRABP1, RIMS2, NR1H4, C8A, ZNF385B, KRT14, TTR, TRPA1, SPIC, RHOV, CELA3A, AMDHD1, CPN1, NMUR2, WIF1, MUC17, FAM25A, PAX2, DKK1, FCER2, PNCK, LIPF, GJB5, GLRA2, PROKR2, SLC5A7, SLC6A5, SRXN1, GNLY, WNT16, GPR15LG, NLRP10, CAGE1, TCN1, PSG3, KCNJ18, DMBT1, IRX4, DAZL, SLC39A2, PBOV1, EPCIP, HAND1, TMEM229A, TEX13B, CD300LG, PSG4, LY6G6C, LYPD1, RFX6, ADH7, CRISP1, TRIM63, CRISP3, ATCAY, CPB2, GPRC6A, KLK3, GABRA2, TSPY1, VNN1, FAM228A, CHRNA2, CACNG5, MAGEA4, GCLM, TSPY2, CIMIP7, PIR, SPX, SLC13A2, PRSS38, S100A8, KRT6A, LRRK2, HTR1A, CLDN19, CACNG1, KRTDAP, GJB4, IL19, SCGB1D1, AMER3, SH2D5, FOXI2, SPRR2A, VSTM2B, OR2W3, BCAN, LEFTY2, SBSN, UTS2R, STMN4, PTF1A, INS, LCE2C, ADAD2, PRAMEF14, KLRF2, SLC30A10, CALML3, APCS, GFRA3, SLC15A1, LGI1, ABCC2, NPPB, SACK1A, HHIPL2, IRS4, NKX2-3, NOBOX, ELANE, SEC14L6, FMR1NB, NLRP13, FETUB, FOXI1, PKP2, DBX1, CDHR5, SYNPR, APOA1, TAC1, FSTL5, HTR4, NHERF4, SERPINB10, PADI1, KRTAP2-2, NEU2, CRYGC, ZDHHC11B, KLHL1, HMGB4, CRYGD, LCE2A, ADH4, GUCA1C, ASIC2, NLRP7, FOXL2NB, RPE65, SLC13A5, B4GALNT1, EVX1, PRAMEF17, SLC22A6, KRT28, PF4, UGT1A8, SERPINB5, OTOR, OLIG3, ELAVL3, SERPINB3, FABP12, SLCO4C1, HOXB1, IQCF1, NRG4, TMPRSS11E, SSX3, SPATA21, SCUBE2, FBXW10B, ZNF735, ABCC12, KIF19, NIPAL4, ARPP21, TREML2, CYP4F11, ZMAT4, TRIM49C, NR0B1, NOX5, KIR3DL2, LGALS13, HES2, ARHGAP36, GAST, SEZ6, CGB8, GPR78, LRRC55, BSX, AMY1B, SLC7A14, SPRR2G, RAD21L1, EDDM3B, FAM9A, CYS1, GGTLC1, SLC2A2, AZU1, SLC17A1, PRAC1, ODF1, TEX36, GJA3, GAGE12J, TMEM132D, MAGEC1, CDSN, KRT6B, MAEL, TSPYL6, SHISA2, PNPLA5, OTOP1, GJA10, NQO1, KLK5, ART3, GLB1L3, CCDC70, SPRR2F, TDRD10, CALB2, TMPRSS11F, KCNK16, KRT6C, APOBEC1, UGT1A1, REG4, CPLX2, MUCL1, GLP2R, SEC14L3, NTS, INSL4, DSG3, CT47B1, DCX, CT45A3, NEUROD1, UGT1A9, FDCSP, AKR1C1, SLC17A3, GP2, SOHLH1, ARL14, PRR15, PRSS33, C8orf74, TRHR, LCE3D, SLC7A11, TRIM50, FOXR2, KCNV1, KIR2DL1, REG1A, KRTAP29-1, SLCO4A1, XKR7, OR6T1, CALN1, VTN, WNT8A, TMEM132C, GGH, SLC6A15, CRP, KCNK10, CD207, NPY5R, RNF17, RNF113B, TAC4, GRAMD1B, NEIL3, APOB, CLVS2, TNP1, CPA2, PDZRN4, MORC1, AGER, RXFP2, CMA1, TRIM72, SACK1B, GABRP, CYP2A13, SPINK13, WFIKKN2, ANKRD34C, ACTL8, C4BPA, OR51B2, ZIC4, PLA2G4F, PLA2G1B, TAF7L, CEACAM8, PI15, GC, HCN1, LEP, HTR3A, GAGE1, DUXA, SGCZ, CHIA, NXPH2, OR8D4, CGB5, ZP2, ESYT3, MC3R, CST9, MAGEA9, COLEC10, RIT2, LINGO2, MEI4, TRIM29, PCDH7, SPTSSB, HGD, MYPN, TMEM196, UBE2U, ITLN2, KIAA0319, SMR3A, UCHL1, RTP1, KRTAP4-6, PADI3, CPA1, KRTAP16-1, HAS3, NPY1R, DEFB4B, HOXA11, ANXA8L1, OLAH, HOXA9, VCX3B, RASGEF1C, NPY, LCT, UPK1B, HOXD1, BPIFB3, PRG4, COL11A2, MS4A6E, VAT1L, TMIGD1, NECAB2, SLC3A1, SPACA7, LGI3, GCG, PSG7, CDHR2, DCD, TMEM72, ITLN1, LRRC38, WFDC5, BNC1, STC2, FSCN1, CARD14, DDX53, SPATA22, IL20RB, CBLN1, MAGEB2, SLC35D3, AKR1C3, CALB1, SCGB3A2, DKK4, KRT86, SYT10, KCNB2, GBX2, LYPD3, SHISA3, FRMD1, CT45A10, MUSK, CPB1, KCNG1, ALPI, LMX1A, MYOM3, BPIFB4, MACROD2, MEGF11, PNLIPRP3, SMCP, RPTN, ATP2B2, UMOD, SLC47A1, SPANXA1, UGT2A1, SLC6A2, DPPA3, GGTLC3, OTOS, RNASE7, GCLC, MYH7, S100A7A, CDKN2A, IGFL1, GOLGA6L6, GFRA1, HES3, ADH1B, ANLN, GNAT3, GHRHR, SI, GDNF, PSG9, MAGEA9B, KCP, RHCG, CRH, KLK6, PSG1, AMBN, RBFOX1, ACSM4, CDH16, ZSCAN4, FSD2, DAZ2, SERPINA7, TMEM252, VEGFC, S100A7, GSG1L, SLC17A6, NPTX1, MYEOV, SPACA1, MYH6, EMX2, IGFALS, MYOD1, HMX3, RHOXF2, IRX6, UNC5D, HTR2C, TMEM151B, LPA, TUBA3C, KLK8, VSTM2A, GPR142, TRIM40, CLCN1, CTXN3, GPX2, RHAG, TAT, APOA5, GPR26, PRM1, KRT17, MSTN, CYP4F3, TEX26, F11, TSPY3, PNLIP, SERPIND1, GRIK3, MMP27, ACOXL, UGT2B28, LRP1B, ADAMTS8, SYP, C1QL1, FAM9C, C1QTNF8, SFTPD, CTSG, NXPE2, TRIM48, CSHL1, MS4A15, HRG, PRDM9, AGMO, MOGAT3, PCDH8, SLC1A6, STAR, SDCBP2, SLC10A2, AKR1C2, CRHR2, UGT1A7, RSPO3, KYNU, POPDC3, CLDN2, TENM2, ADIPOQ, AGXT, ANXA8, OR1N2, SOX15, A4GNT, SFTPA2, SHOX2, LUZP4, HSD3B2, PI3, CA9, B3GALT1, ALX1, CDH20, KRT33A, PSG5, KRTAP13-2, ALDH3A1, SHISA9, S100A12, DPPA2, TFAP2B, HTR3E, CCBE1, WNT7A, CHRM1, DEFA5, ACTRT2, ZNF804B, A1CF, SAGE1, CHGB, CA10, ZNF488, KRT34, LCE5A, CYP4B1, FGF9, CTCFL, CTNND2, CLCA2, SH3TC2, RXRG, PAGE4, CBX2, KRT81, SACK1F, F9, GPR32, SPRR4, TNMD, FGF12, TMPRSS11D, FOSL1, CYP11B1, PTPN13, WFDC12, IGF2BP1, SPRR1B, CHRND, SP9, CDX2, FGF5, PYDC1, HABP2, LAMC2, ZNF729, CTSV, RBM46, TRIM49, CEL, SMIM21, GABRA1, TNNC2, ANKRD66, TACR3, PRLHR, TRIM51, FTHL17, BTNL3, TM4SF20, IL37, SERPINA3, CYP2A7, SLC16A1, SLC6A19, AXDND1, MAGEB6, DPRX, FABP1, PENK, ADRA2A, HMX2, C7, VAX1, MEP1A, KNG1, SPANXC, NR0B2, P2RX2, IL1R2, GYS2, ATP13A4, SEMG1, GUCA2B, KRT75, C1orf105, BARHL2, DPPA5, CYP24A1, SCTR, SFTPC, BCL2L10, GALP, CT45A5, ADRA1A, FSCN3, ZDHHC22, C4orf17, SPATA16, MAGEB16, SLC35G3, HPSE2, CA7, SPRR2B, CXCL14, CLCA4, MS4A18, CELF3, NEUROD4, CDH9, DEFB4A, TECRL, TKTL1, NTSR2, COL9A3, RFPL4B, CSRP3, ZNF679, MAS1L, CALY, HTR3B, IL1A, IGFBP1, PGA3, ATP4A, SOX3, CLEC2A, DSC3, SYNDIG1L, MS4A2, QRFPR, CGA, BHMT, TRIML2, CARTPT, KCTD4, NTSR1, HAO1, LYZL2, GDPD2, SUSD2, PSG2, INSRR, SPAG11A, CEACAM7, GSDMC, DEFB1, TPH2, MYCN, HTN3, HDGFL1, LCN10, SLC1A7, CCK, NCCRP1, SLCO1B1, LGR5, L1CAM, GDA, ERVV-2, RASGRF1, CLPSL1, ARL14EPL, RAX, SYCP1, OR1F1, TEX19, NOTO, EPHA5, PTGR1, NPIPA7, PROKR1, SPRR1A, CYP2F1, GKN1, HHATL, CREG2, KL, SCGB3A1, SCGB1A1, HTN1, PCSK1, NKX2-5, ISX, OR14A16, CDH22, KCNA1, AKR1B15, HSD3B1, SLC6A4, ONECUT3, CDKL2, TRIM71, ASB11, SPRR2E, C1orf94, CACNG7, CNGA3, ZP4, PEBP4, CAMK2B, DEFA6, SLC7A3, DEFB115, PTPRR, ALDH3B2, KIAA1549L, EPGN, CTSH, S100A9, NPW, GPR50, HMGA2, FSIP2, SPRR3, PKIB, RBMY1F, MYL2, LCE3E, PIRT, CEACAM18, TXNRD1, DLX2, CYP2B6, SPRR2D, PRSS3, FLG2, PAH, KCNA7, GFI1B, MYOZ1, KRTAP9-9, CERS3, PNPLA1, SHCBP1L, PITX3, LBP, CRCT1, ACSM2B, FIBCD1, KCNJ4, VGLL2, TSPY10, REG3G, SERPINB13, PSKH2, NANOS2, C16orf96, ZIC1, DMRTB1, CLDN17, REG1B, FBN2, MMP10, SERPINB4, NTRK2, F2RL2, ANKRD30B, PSG6, SLC38A4, KRT9, ZNF479, S100P, IFNE, CSH1, PAQR9, FADS6, CDC20B, MYH1, TRIM60, C11orf86, OR51G2, SPMIP8, S100A2, PSCA, FABP3, SPAG11B, KCNK9, TCHH, IFITM5, FAM135B, PSG8, MOG, COL7A1, C1orf141, CASP14, TMEM239, PLA2G12B, STMN2, MS4A13, EBF3, SPHKAP, MAB21L2, UBTFL1, HPCAL4, NMRK2, S100G, GABRG2, MS4A10, GRM1, NWD2, EDDM3A, PSG11, MAGEB1, FOXD1, NNAT, FRG2, CLDN8, DCAF8L1, FZD9, UGT2B7, FSHB, TCHHL1, PPP2R2C, MGAT5B, IDI2, COL4A3, DNER, BMAL2, C20orf141, PGA5, HLF, TMEM132B, LIN28B, PABPC1L2B, UGT1A10, GSX1, OR4A16, FOXG1, BLID, TM4SF4, PKHD1L1, ISM2, EFCAB3, CPA4, MT1A, LRRC36, EPS8L3, CD177, STEAP1B, OR51B4, TRIM58, ZIC5, OR9A4, RSPO2, PRR9, ACTN3, GPR149, LYPD2, KRT83, LRIT2, NRSN1, SCGB2A2, RGS20, ASXL3, IFNA1, HBE1, KCNA2, OR51B5, FAM133A, MMP20, IL33R, GCK, CACNG8, CIDEC, GPR12, NPSR1, PKLR, HSD17B6, CRNN, VHLL, LRRC66, CARD18
Column: DataSheet2.CSV--Unnamed_0
Caption: Click here for additional data file

Paper: PMC9712758
